Paper: PMC5425658
Gene lists read by software from the paper's tables and supplementary files (Rummagene). Names were converted to human gene symbols, whatever the organism studied; row order is not kept.

Column: mmc2.xlsx-SHARED_UPREGULATED_GENES_GBM_GM-Subset_of_upregulated_genes_shared_between_EGFR_GM_and_GBM_Fig_4c
Caption: and mitotic cell cycle in both GM and GBM LBEGFR+ populations (Figures S4B–S4D and **Table S3**)  Table S3. Gene Enrichment Analysis of Differentially Expressed EGFR+ GM and GBM Genes
Genes (45): FGFRL1 CTPS1 HSPB6 EGFR FBLN7 CA3 PGM1 AHCY GSG1L LAPTM4B SUCLG2 HADH TMX1 EEF2KMT LDHA MYO5C ENKUR DBF4 ZNRF3 HRH1 CENPE ANGPTL1 RIOX2 GLI1 TRIP6 STON2 PIRT DENND2B INAVA ADGRA1 BCL2L12 B3GLCT ECT2 AURKA KPNA2 ASPH TNFRSF11B FAT1 WSCD1 HSDL2 PROSER3 INPPL1 KNSTRN GAS1 SIX5

Column: mmc2.xlsx-wikipathways_GM_E_down-Gene_Symbols
Caption: and mitotic cell cycle in both GM and GBM LBEGFR+ populations (Figures S4B–S4D and **Table S3**)  Table S3. Gene Enrichment Analysis of Differentially Expressed EGFR+ GM and GBM Genes
Genes (23): GNG2 ERBB4 TUBA4A CDKN1C GPD1 RPH3A AKR1C1 JAKMIP1 NR4A2 KCNJ3 BCL2L1 CACNA1C ACTL6B TMOD1 LAMB3 GAD1 MAP2K3 MAPT PTPRC CELF4 HIVEP3 ARG1 CELSR3
